Paper: PMC8939149
Gene lists read by software from the paper's tables and supplementary files (Rummagene). Names were converted to human gene symbols, whatever the organism studied; row order is not kept.

Column: 12885_2022_Article_9398.nxml--Gene
Caption: Total cellular RNA was collected by TRIzol® Plus RNA Purification Kit (Invitrogen, #**1**)  Real-time PCR primers and conditionsGAPDHLAGE3AKTBRAFERKPI3CAMAP2K1KRAS
Genes (6): AKT1, BRAF, GAPDH, KRAS, LAGE3, MAP2K1
